Paper: PMC6760925
Source: Rummagene, which extracts columns of genes from supplementary tables. Genes are given as human symbols even where the study used another organism, and not in the table's order.

Column: aaw6671_Tables_S1_to_S5.xlsx-Table_S2-Table_S2_Genes_lost_in_the_cetacean_stem_lineage; aaw6671_Tables_S1_to_S5.xlsx-Table_S2-Unnamed_1
Caption: Table S1
Genes (85): HSD17B11, TRIM34, SLC4A9, SLC28A1, FCGR1A, MGST2, MS4A5, SEC14L3, PSORS1C2, QRFPR, ANXA9, RIGI, FMO1, PPP3R2, DNAJC22, THRSP, SPINK7, POLM, KLK11, SERPINB7, PTGR1, BDH1, NOX1, PGLYRP1, KLKB1, DSG4, WDR49, GLYATL3, SLC6A18, ACP7, LYPD5, IL31RA, MMP12, SLC47A1, ACSM3, PGLYRP3, TGM6, PGLYRP4, MSS51, HERC6, TRIM14, SERPINB12, IL38, DRC11L, C12orf56, TAS1R3, NR1I3, MAP3K19, TREM1, TMPRSS11F, CAPN13, ECT2L, ITPRID1, FABP12, ADH4, CPA4, NQO1, CYP4X1, NR1I2, C1orf105, FAM149A, FFAR3, AGBL3, CTBS, HMGCS2, PLA2G2A, ASIC5, LYPD2, F12, IRGC, TGM5, PON1, ATP13A5, DGAT2L6, DEFB134, AADACL3, SPMIP5, REG4, ADGRG7, GARIN1A, ANKZF1, C16orf90, AANAT, ELOVL3, ARHGAP8

Column: aaw6671_Tables_S1_to_S5.xlsx-Table_S3-Table_S3_Validation_of_all_smaller_inactivating_mutations_with_raw_DNA_sequencing_reads; aaw6671_Tables_S1_to_S5.xlsx-Table_S4-Table_S4_Analysis_of_relaxed_selection
Caption: Table S1
Genes (11): ASMT, MTNR1A, POLM, AANAT, MAP3K19, F12, SLC4A9, SEC14L3, KLKB1, SLC6A18, MTNR1B
